Paper: PMC9197186
Gene lists read by software from the paper's tables and supplementary files (Rummagene). Names were converted to human gene symbols, whatever the organism studied; row order is not kept.

Column: Table_3.xls-TABLE_FINALE-Unnamed_1
Caption: not GzmK+, T-cells were overall strongly enriched in the IA wall [Figure 3C and **Supplementary Table 3**]  MFI values of CD127, CCR5, CCR6, GZMB, GZMK, CXCR3, CD27 and CD69 expression among CD4+ T cells  Click here for additional data file
Genes (8): CCR5, CCR6, GZMB, CD27, CXCR3, CD69, GZMK, IL7R
